Gene lists read by software from the paper's tables and supplementary files (Rummagene). Names were converted to human gene symbols, whatever the organism studied; row order is not kept.

Genes (99): ABCE1 ABCF1 ABCF2 ACTR2 ACTR3 API5 ATP2A2 BECN1 BRCA1 CCDC43 CDC27 CDYL CKAP5 CPSF2 CSNK2A1 CSTF2 DCAF7 DCTN5 DDX18 DDX21 DHX8 EFTUD2 EIF2S1 EIF3A EIF3J EIF4E ETF1 G3BP1 GART GATAD2A GOSR1 GOSR2 GRWD1 GTF2H3 HEATR1 HNRNPK HSPA8 IARS1 INCENP ISG20L2 KCMF1 KHSRP KPNA1 KPNA4 KPNB1 LSM12 MAPRE1 MCMBP METTL2B MIEF1 MLX NAA15 NAA50 NIPA2 NKIRAS2 NOLC1 NPLOC4 NUCLEOLIN NUP153 OGFOD1 OPA1 PATL1 PGAM5 PIGW PNO1 PNPT1 POLR1A POLR1B POLR2D POM121 PRPF40A PWP1 QTRT2 RAB5C RBM12 RNASEH1 RRP15 SAP130 SELENOI SET SLC30A6 SMC1A SMNDC1 SPRTN SRSF1 SUZ12 SYNCRIP TNPO1 TSR1 TUBG1 UBE3C UBQLN1 URB2 UTP15 UTP20 WDR3 WDR43 XRN2 ZFP91
Column: Table_1.xlsx-Sheet1-Gene_Symbol

Paper: PMC10834762
